Paper: PMC7067145
Gene lists read by software from the paper's tables and supplementary files (Rummagene). Names were converted to human gene symbols, whatever the organism studied; row order is not kept.

Column: vdaa018.nxml--Gene
Caption: PIM1 CARD11, KMT2D, and TP53, were found to have a variety of different mutations (**Table 2**)  Protein Changes Seen for the Top 6 Most Frequently Mutated Genes in Patients With Primary Nervous System LymphomaMYD88CD79BCARD11KMT2DTP53PIM1
Genes (6): CARD11 CD79B KMT2D MYD88 PIM1 TP53
